Paper: PMC9694600
Gene lists read by software from the paper's tables and supplementary files (Rummagene). Names were converted to human gene symbols, whatever the organism studied; row order is not kept.

Column: viruses-14-02349.nxml--RSV_Proteins
Caption: RSV proteins were identified in the proteome data. The sequence coverage was listed in **Table 4**  Overview of the RSV proteins identified in the proteome data and the identified Kub sites in RSV proteinsRdRpNS2NSvc2NS3CPSPMP
Genes (5): CP, KRAS, LZTR1, PPP1CB, TFF2
